Gene lists read by software from the paper's tables and supplementary files (Rummagene). Names were converted to human gene symbols, whatever the organism studied; row order is not kept.

Genes (5): SOX9 AMH AR NCOA4 RNF14
Column: 1477-7827-11-11.nxml--Comparison_variable
Caption: supplementation during COH. The mRNA levels of the LH receptor (LHR), AR, SOX9, AMH, ARA5**4**  Linear regression analysis of LHR, AR, AMH, SOX9, ARA54 and ARA70 mRNA expression in granulosa-luteal cells collected at oocyte retrievalARAMHSOX9ARA70ARA54LHR

Paper: PMC3599510
